Paper: PMC12880643
Gene lists read by software from the paper's tables and supplementary files (Rummagene). Names were converted to human gene symbols, whatever the organism studied; row order is not kept.

Column: pone.0342251.s010.docx-0-Antigen
Genes (18): TREM2 CD177 CLEC4F CCR6 MRC1 MERTK CX3CR1 FCGR1A PDCD1 IL17A CD19 PTPRC ITGAE IL7R CD80 CSF1R CD4 CD69
